Paper: PMC11709095
Source: Rummagene, which extracts columns of genes from supplementary tables. Genes are given as human symbols even where the study used another organism, and not in the table's order.

Column: ACEL-24-e14365.nxml-TABLE_1-DEG
Genes (11): ACOX3, BHLHE22, C1QL3, CALB1, CAPN11, DAPK1, MYH7B, PEG10, PTGES3, RBM24, SOWAHA
